Paper: PMC9787570
Gene lists read by software from the paper's tables and supplementary files (Rummagene). Names were converted to human gene symbols, whatever the organism studied; row order is not kept.

Column: AJI-88-e13612-s001.docx-1-IMMUNE_MARKERS_1
Caption: conjugated antibodies for 30 minutes at 4°C in order to determine NK cell phenotype (CD3(REA6**1**)  Supplementary Information  Click here for additional data file
Genes (9): KLRK1 CD96 KIR3DL1 KLRC2 LILRB1 CD226 KLRC1 NCR3 KIR2DL1
